Paper: PMC7914396
Source: Rummagene, which extracts columns of genes from supplementary tables. Genes are given as human symbols even where the study used another organism, and not in the table's order.

Column: v1.xml-Table_C_1-Unnamed_0
Genes (6): C2, C3, C4A, C5, C6, C7
